Source: Rummagene, which extracts columns of genes from supplementary tables. Genes are given as human symbols even where the study used another organism, and not in the table's order.

Genes (8): SOX10, ACTB, TMEFF1, COL5A2, KRT7, PLEK2, AHNAK, GNG11
Column: Table_1.docx-0-1
Caption: PCR controls (PPC) consisting of an artificial DNA sequence certifying the test accuracy (see **Supplementary Table S1**)  Click here for additional data file

Genes (8): DESI1, SPARC, AKT1, TMEM132A, CTNNB1, B2M, GSC, MAP1B
Column: Table_1.docx-0-2
Caption: PCR controls (PPC) consisting of an artificial DNA sequence certifying the test accuracy (see **Supplementary Table S1**)  Click here for additional data file

Genes (8): PTK2, MMP2, GSK3B, SPP1, TSPAN13, GAPDH, DSC2, BMP1
Column: Table_1.docx-0-3
Caption: PCR controls (PPC) consisting of an artificial DNA sequence certifying the test accuracy (see **Supplementary Table S1**)  Click here for additional data file

Genes (8): STAT3, PTP4A1, HPRT1, MMP3, DSP, TWIST1, BMP2, IGFBP4
Column: Table_1.docx-0-4
Caption: PCR controls (PPC) consisting of an artificial DNA sequence certifying the test accuracy (see **Supplementary Table S1**)  Click here for additional data file

Genes (8): BMP7, VCAN, MMP9, RPLP0, EGFR, RAC1, STEAP1, IL1RN
Column: Table_1.docx-0-5
Caption: PCR controls (PPC) consisting of an artificial DNA sequence certifying the test accuracy (see **Supplementary Table S1**)  Click here for additional data file

Genes (7): RGS2, MSN, CALD1, ILK, VIM, TCF3, ERBB3
Column: Table_1.docx-0-6
Caption: PCR controls (PPC) consisting of an artificial DNA sequence certifying the test accuracy (see **Supplementary Table S1**)  Click here for additional data file

Genes (7): VPS13A, TCF4, ITGA5, CAMK2N1, MST1R, SERPINE1, ESR1
Column: Table_1.docx-0-7
Caption: PCR controls (PPC) consisting of an artificial DNA sequence certifying the test accuracy (see **Supplementary Table S1**)  Click here for additional data file

Genes (7): NODAL, TFPI2, GEMIN2, CAV2, F11R, ITGAV, WNT11
Column: Table_1.docx-0-8
Caption: PCR controls (PPC) consisting of an artificial DNA sequence certifying the test accuracy (see **Supplementary Table S1**)  Click here for additional data file

Genes (7): WNT5A, CDH1, FGFBP1, SMAD2, ITGB1, NOTCH1, TGFB1
Column: Table_1.docx-0-9
Caption: PCR controls (PPC) consisting of an artificial DNA sequence certifying the test accuracy (see **Supplementary Table S1**)  Click here for additional data file

Genes (7): SNAI1, CDH2, NUDT13, JAG1, TGFB2, WNT5B, FN1
Column: Table_1.docx-0-10
Caption: PCR controls (PPC) consisting of an artificial DNA sequence certifying the test accuracy (see **Supplementary Table S1**)  Click here for additional data file

Genes (7): SNAI2, KRT14, OCLN, TGFB3, FOXC2, ZEB1, COL1A2
Column: Table_1.docx-0-11
Caption: PCR controls (PPC) consisting of an artificial DNA sequence certifying the test accuracy (see **Supplementary Table S1**)  Click here for additional data file

Genes (7): ZEB2, FZD7, COL3A1, KRT19, TIMP1, PDGFRB, SNAI3
Column: Table_1.docx-0-12
Caption: PCR controls (PPC) consisting of an artificial DNA sequence certifying the test accuracy (see **Supplementary Table S1**)  Click here for additional data file

Paper: PMC8435885
